Paper: PMC4815803
Gene lists read by software from the paper's tables and supplementary files (Rummagene). Names were converted to human gene symbols, whatever the organism studied; row order is not kept.

Column: bjc2015398x3.xlsx-Table_S1-Unnamed_1
Caption: Click here for additional data file
Genes (261): A2M AADAT ACAT2 ACTB ADAMTS9 ADAR AMOT ANKZF1 ANTXR1 ARID1A ARSB ARSK ASNS ATG10 ATP5ME ATP5MK B2M BCL11A BCL2L1 BET1L BRAP BST2 C18orf21 C3 CAB39L CARS1 CASP2 CBLB CC2D2A CCDC124 CCL5 CCNG2 CD55 CD68 CD82 CENPF CENPI CHMP5 CHRAC1 CLDN1 CMPK2 CNNM3 COQ10B COX6B1 CPEB2 CREB3L2 CTSA CX3CL1 CXCL10 CXCL16 CXCL8 CYB5R1 CYP51A1 CYSTM1 DAZAP2 DCBLD1 DCK DDIT3 DDR2 DDRGK1 DDX60 DEPDC1B DHCR24 DHRS7B DNA2 DNASE2 DNTTIP1 DSCC1 DTX3L DYNC2I2 E2F5 EDF1 EEF1A1 EEIG2 EFHD1 EIF2AK2 EIF3F EMC7 EXT1 FADS2 FAM50A FANCD2 FAU FDCSP FDPS FER FGFBP1 FHDC1 FIRRM FLAD1 GLRX GMCL2 GMPPA GRINA GSS H1-4 H1-5 H2AC11 H2AC12 H2AC14 H2AC18 H2AC7 H2AC8 H2BC13 H2BC15 H2BC21 H2BC5 H3C2 H4C13 HDAC2 HERC5 HERC6 HLA-B HLA-E HLA-F HMGCR HMGCS1 HOXC13 HSD17B4 HSD17B7 IDH1 IFI44 IFI44L IFI6 IFIH1 IFIT1 IFIT3 IFITM1 IGSF9 KIAA1549 KIF18A KIT KLF12 LAMP3 LCN2 LDLR LGALS3 LHFPL2 LMNB1 LRRCC1 MAMLD1 MEGF9 MMGT1 MRPL17 MRPS23 MSMO1 MUC15 MVK MX1 N4BP1 NAF1 NAIP NBEAL1 NCAPG NELFE NFATC2 NOP10 NOP53 NOP56 NT5DC2 NUP210 NUS1 OAS1 OAS2 OAS3 OR10A3 ORMDL2 PALM2AKAP2 PARP12 PARP14 PARP9 PBX1 PCBP4 PDP1 PHTF2 PIP4K2C PLEKHO1 PLSCR1 PM20D2 PMEPA1 POGZ POLR2K PPIAL4A PQBP1 PRPF8 PRR4 PRSS8 PSME1 PSME2 R3HDM1 RAB35 RAB5IF RAB6A RAB6C RAB9A RBCK1 RCAN1 RCAN3 RHOC RIGI RNF167 RNF181 RNF31 RPL10 RPL32 RPS6KA6 RSAD2 S100A10 SAMD9L SAMHD1 SDC4 SELENOM SERPING1 SFT2D3 SGO2 SKP2 SLC19A2 SLC5A6 SLFN5 SLPI SLX9 SNX27 SOD2 SP100 SP110 SPRR4 SQLE SREBF2 SRSF5 STAG1 STAT1 STAT2 STX16 SYNGR2 TBCCD1 TDRD7 TDRKH TET1 TET2 TPRA1 TRA2B TRIM14 TRIM24 TSPAN1 TUBA4A TUBB UBE2L3 UBE4B UGDH USP18 UTRN VN1R1 XBP1 YBX1 ZC3HAV1L ZNF529 ZNF57 ZNF610 ZNF75A ZNFX1 ZNHIT3

Column: bjc2015398a.nxml--Gene_symbol
Caption: <0.05 (Supplementary Table S1). Among the most significantly upregulated genes, many were IFN-inducible genes (**Table 1**)  List of interferon-inducible genes differentially expressed (P<0.05) between HBCx-6, HBCx-8 and HBCx-17 in residual tumour cells (Nodule) and untreated tumours (CTRL)IFI44LOAS2LAMP3SQLECMPK2BST2IFIT1DDX60CCL5STAT2IFI6OAS1SP100RSAD2HERC6IFI44STAT1IFIT3OAS3MX1SDC4HDAC2SOD2TSPAN1PLSCR1PARP9
Genes (26): BST2 CCL5 CMPK2 DDX60 HDAC2 HERC6 IFI44 IFI44L IFI6 IFIT1 IFIT3 LAMP3 MX1 OAS1 OAS2 OAS3 PARP9 PLSCR1 RSAD2 SDC4 SOD2 SP100 SQLE STAT1 STAT2 TSPAN1
